Paper: PMC293429
Source: Rummagene, which extracts columns of genes from supplementary tables. Genes are given as human symbols even where the study used another organism, and not in the table's order.

Column: 1477-7827-1-94.nxml--Unnamed_3
Caption: Chemokines are small molecular weight peptides responsible for adhesion, activation, and chemotaxis of leukocytes [2**1**]  Summary of Select ChemokinesReceptorCXCR5CXCR2CXCR1CXCR1, R2CXCR3CXCR4CCR3CCR6CCR2, R4, R10CCR1, R2, R3 R10CCR1, R2 R3, R10CCR1, R4,CCR5CCR1, R3CCR1, R3, R4, R5, R10CCR4XCR1CX3CR1
Genes (11): CXCR2, CCR6, CXCR4, CCR3, CX3CR1, XCR1, CCR5, CXCR5, CCR4, CXCR3, CXCR1
